Gene lists read by software from the paper's tables and supplementary files (Rummagene). Names were converted to human gene symbols, whatever the organism studied; row order is not kept.

Genes (567): AATF, ABL1, ACAA2, ACKR3, ACVR1, ACVR1B, ADORA1, AEN, AGT, AGTR2, AIFM1, AKT1, ANXA6, APAF1, APPL1, AR, ARHGEF2, ARL6IP5, ARMC10, ARRB2, ASAH2, ATF3, ATF4, ATM, ATP2A1, ATP2A3, ATP5IF1, AVP, BAD, BAG3, BAG5, BAG6, BAK1, BAX, BBC3, BCAP31, BCL10, BCL2, BCL2A1, BCL2L1, BCL2L10, BCL2L11, BCL2L12, BCL2L14, BCL2L2, BCL3, BCLAF1, BDKRB2, BDNF, BECN1, BID, BIK, BIRC6, BLOC1S2, BMF, BMP4, BMP5, BMPR1B, BNIP3, BNIP3L, BOK, BRCA1, BRCA2, BRSK2, BTK, CAAP1, CASP1, CASP10, CASP12, CASP2, CASP3, CASP4, CASP5, CASP8, CASP8AP2, CASP9, CAV1, CCAR2, CCK, CD14, CD24, CD27, CD28, CD38, CD3E, CD44, CD5, CD70, CD74, CDIP1, CDKN1A, CDKN2D, CEBPB, CFLAR, CHAC1, CHCHD10, CHEK2, CIB1, CIDEB, CLU, COA8, COL2A1, CRADD, CREB3, CREB3L1, CRH, CRIP1, CSF2, CSNK2A1, CSNK2A2, CTH, CTNNA1, CTSC, CTTN, CUL1, CUL2, CUL3, CUL4A, CUL5, CX3CL1, CX3CR1, CXCL12, CYLD, CYP1B1, DAB2IP, DAP, DAP3, DAPK1, DAPK2, DAPK3, DAPL1, DAXX, DBH, DCC, DDIAS, DDIT3, DDIT4, DDX3X, DDX47, DDX5, DEDD, DEDD2, DELE1, DEPTOR, DIABLO, DIDO1, DNAJA1, DNAJC10, DNM1L, DPF2, DYRK2, E2F1, E2F2, EDA2R, EIF2AK3, ELL3, ENO1, EP300, EPHA2, EPO, ERBB3, ERCC6, ERN1, ERN2, ERO1A, ERP29, EYA1, EYA2, EYA3, EYA4, FADD, FAF1, FAIM, FAIM2, FAM162A, FAS, FASLG, FASTK, FBH1, FBXW7, FEM1B, FGA, FGB, FGF10, FGFR1, FGFR3, FGG, FHIT, FIGNL1, FIS1, FNIP2, FSTL1, FXN, FYN, FZD9, G0S2, GABARAP, GATA1, GATA4, GCLM, GDNF, GFRAL, GGCT, GHITM, GNAI2, GNAI3, GPER1, GPX1, GRINA, GSDME, GSK3A, GSK3B, GSKIP, GSTP1, GZMB, HDAC1, HERPUD1, HGF, HIC1, HIF1A, HINT1, HIP1, HIP1R, HIPK1, HIPK2, HMGB2, HMOX1, HNRNPK, HRAS, HRK, HSPA1A, HSPA1B, HSPB1, HTRA2, HTT, HYAL2, HYOU1, ICAM1, IFI16, IFI27, IFI27L1, IFI27L2, IFI6, IFNB1, IFNG, IGF1, IKBKE, IL12A, IL19, IL1A, IL1B, IL2, IL20RA, IL33, IL4, IL6R, IL7, INCA1, ING2, ING5, INHBA, INHBB, INS, ITGA6, ITGAM, ITGAV, ITM2C, ITPR1, ITPRIP, IVNS1ABP, JAK2, JMY, JUN, KDM1A, KITLG, KRT18, KRT8, LCK, LGALS12, LGALS3, LRRK2, LTBR, LY96, MADD, MAEL, MAGEA3, MAP2K5, MAP3K5, MAPK7, MAPK8, MAPK8IP1, MAPK8IP2, MAPK9, MARCHF7, MAZ, MCL1, MDM2, MELK, MFF, MIF, MKNK2, MLH1, MLLT11, MMP9, MNT, MOAP1, MPV17L, MSH2, MSH6, MSX1, MUC1, MUL1, MYBBP1A, NACC2, NANOS3, NBN, NCK1, NCK2, NDUFA13, NDUFS3, NFATC4, NFE2L2, NGF, NGFR, NHERF1, NLE1, NME5, NMT1, NOC2L, NOG, NOL3, NONO, NOS3, NOX1, NR4A2, NUPR1, OPA1, P2RX4, P2RX7, P4HB, PAK2, PAK5, PARK7, PARP1, PARP2, PAWR, PCGF2, PDCD10, PDCD5, PDCD6, PDIA3, PDK1, PDK2, PDPK1, PDX1, PEA15, PELI3, PERP, PF4, PHIP, PHLDA3, PIAS4, PIDD1, PIH1D1, PIK3R1, PINK1, PLAGL2, PLAUR, PLEKHF1, PLSCR3, PMAIP1, PML, POLB, POU4F1, POU4F2, PPARD, PPIA, PPIF, PPM1F, PPP1CA, PPP1R13B, PPP1R15A, PPP2R1B, PPP3CC, PPP3R1, PRDX2, PRELID1, PRKCA, PRKCD, PRKDC, PRKN, PRKRA, PRODH, PSEN1, PSMD10, PSME3, PTEN, PTGIS, PTH, PTPMT1, PTPN1, PTPN2, PTPRC, PTTG1IP, PYCARD, QARS1, RACK1, RAF1, RB1, RB1CC1, RBCK1, RELA, RET, RFFL, RHOT1, RHOT2, RIPK1, RIPK3, RNF183, RNF186, RNF34, RNF41, RPL11, RPL26, RPS27L, RPS3, RPS6KB1, RPS7, RRP8, RTKN2, RTL10, S100A8, S100A9, SCG2, SCN2A, SCRT2, SELENOK, SELENOS, SENP1, SEPTIN4, SERINC3, SERPINE1, SFN, SFPQ, SFRP1, SFRP2, SGMS1, SGPL1, SGPP1, SH3RF1, SHH, SHISA5, SIAH1, SIAH2, SIRT1, SIVA1, SKIL, SLC25A5, SLC35F6, SMAD3, SNAI1, SNAI2, SNW1, SOD1, SOD2, SORT1, SP100, SRC, SRPX, SST, SSTR3, STK11, STK24, STK25, STK3, STK4, STRADB, STX4, STYXL1, SYVN1, TAF9, TAF9B, TCF7L2, TERT, TFDP1, TFDP2, TFPT, TGFB1, TGFB2, TGFBR1, THBS1, TICAM1, TICAM2, TIMM50, TIMP3, TLR3, TLR4, TM2D1, TMBIM1, TMBIM6, TMC8, TMEM102, TMEM109, TMEM117, TMEM14A, TMEM161A, TNF, TNFAIP3, TNFRSF10A, TNFRSF10B, TNFRSF10C, TNFRSF12A, TNFRSF1A, TNFRSF1B, TNFRSF25, TNFSF10, TNFSF12, TOPORS, TP53, TP53BP2, TP63, TP73, TPD52L1, TPT1, TRADD, TRAF1, TRAF2, TRAF7, TRAP1, TRIAP1, TRIB3, TRIM32, TRIM39, TXNDC12, TYROBP, UACA, UBB, UBE2K, UBE4B, UBQLN1, UMOD, UNC5B, URI1, USP28, USP47, VDAC2, VNN1, WDR35, WNT4, WWOX, XBP1, YAP1, YBX3, YWHAB, YWHAE, YWHAG, YWHAH, YWHAQ, YWHAZ, ZC3HC1, ZDHHC3, ZMYND11, ZNF205, ZNF385A, ZNF385B, ZNF622, ZSWIM2
Column: 41598_2024_68844_MOESM3_ESM.xlsx-Sheet1-Unnamed_1

Genes (51): AIM2, BAK1, BAX, CASP1, CASP3, CASP4, CASP5, CASP6, CASP8, CASP9, CHMP2A, CHMP2B, CHMP3, CHMP4A, CHMP4B, CHMP4C, CHMP6, CHMP7, CYCS, ELANE, GPX4, GSDMA, GSDMB, GSDMC, GSDMD, GSDME, GZMB, HMGB1, IL18, IL1A, IL1B, IL6, IRF1, IRF2, NLRC4, NLRP1, NLRP2, NLRP3, NLRP6, NLRP7, NOD1, NOD2, PJVK, PLCG1, PRKACA, PYCARD, SCAF11, TIRAP, TNF, TP53, TP63
Column: 41598_2024_68844_MOESM3_ESM.xlsx-Sheet1-Unnamed_3

Genes (87): ABCC1, ACACA, ACO1, ACSF2, ACSL1, ACSL3, ACSL4, ACSL5, ACSL6, AIFM2, AKR1C1, AKR1C2, AKR1C3, ALOX12, ALOX15, ALOX5, ATG5, ATG7, ATP5MC3, BACH1, CARS1, CBS, CD44, CHAC1, CISD1, CP, CRYAB, CS, CYBB, DPP4, EMC2, FADS2, FANCD2, FDFT1, FTH1, FTL, FTMT, G6PD, GCLC, GCLM, GLS2, GOT1, GPX4, GSS, HMGCR, HMOX1, HSBP1, HSPB1, IREB2, KEAP1, LPCAT3, MAP1LC3A, MAP1LC3B, MAP1LC3C, MT1G, NCOA4, NFE2L2, NFS1, NOX1, NQO1, OTUB1, PCBP1, PCBP2, PEBP1, PGD, PHKG2, PRNP, PROM2, PTGS2, RPL8, SAT1, SAT2, SLC11A2, SLC1A5, SLC39A14, SLC39A8, SLC3A2, SLC40A1, SLC7A11, SQLE, STEAP3, TF, TFRC, TP53, VDAC2, VDAC3, ZEB1
Column: 41598_2024_68844_MOESM3_ESM.xlsx-Sheet1-Unnamed_5

Genes (365): ABL1, ABL2, ACER2, ADRA1A, ADRB2, AKT1, AMBRA1, ATF6, ATG101, ATG13, ATG14, ATG2A, ATG2B, ATG5, ATG7, ATM, ATP13A2, ATP6V0A1, ATP6V0A2, ATP6V0B, ATP6V0C, ATP6V0D1, ATP6V0D2, ATP6V0E1, ATP6V0E2, ATP6V1A, ATP6V1B1, ATP6V1B2, ATP6V1C1, ATP6V1C2, ATP6V1D, ATP6V1E1, ATP6V1E2, ATP6V1G1, ATP6V1G2, ATP6V1H, AUP1, BAD, BAG3, BCL2, BCL2L11, BECN1, BMF, BNIP3, BNIP3L, BOK, C9orf72, CALCOCO2, CAMKK2, CAPN1, CAPNS1, CASP1, CASP3, CDC37, CDK5, CDK5R1, CHMP4A, CHMP4B, CISD2, CLEC16A, CLN3, CLU, CPTP, CSNK2A2, CTSA, CTTN, DAP, DAPK1, DAPK2, DAPK3, DAPL1, DCN, DDIT3, DDRGK1, DEPDC5, DEPP1, DHRSX, DNM1L, DRAM1, DRAM2, EEF1A1, EEF1A2, EIF2AK4, EIF4G1, EIF4G2, ELAPOR1, EP300, EPM2A, ERCC4, ERN1, EXOC1, EXOC4, EXOC7, EXOC8, FBXL2, FBXO7, FBXW7, FEZ1, FEZ2, FLCN, FOXK1, FOXK2, FOXO1, FOXO3, FTH1, FTL, FYCO1, FZD5, GAPDH, GATA4, GBA1, GFAP, GNAI3, GOLGA2, GPR137, GPR137B, GPSM1, GSK3A, GSK3B, HAX1, HDAC6, HERC1, HGF, HIF1A, HMGB1, HMOX1, HSP90AA1, HSPA8, HSPB1, HSPB8, HTR2B, HTRA2, HTT, HUWE1, IFI16, IFNG, IKBKG, IL10, IL10RA, IL4, IRGM, ITPR1, KAT5, KAT8, KDM4A, KDR, KEAP1, KIF25, KLHL22, KLHL3, LACRT, LAMP1, LAMP2, LAMP3, LAMTOR1, LAMTOR2, LAMTOR3, LAMTOR4, LAMTOR5, LARP1, LEP, LEPR, LGALS8, LRRK2, LRSAM1, LZTS1, MAP1LC3A, MAP1LC3B, MAP1LC3C, MAP3K7, MAPK15, MAPK3, MAPK8, MAPT, MCL1, MEFV, MET, MFN2, MFSD8, MID2, MLST8, MT3, MTCL1, MTCL2, MTCL3, MTDH, MTM1, MTMR3, MTMR4, MTMR8, MTMR9, MTOR, NCOA4, NEDD4, NLRP6, NOD1, NOD2, NPC1, NPRL2, NRBP2, NUPR1, OPTN, ORMDL3, OSBPL7, PAFAH1B2, PARK7, PHB2, PHF23, PIK3C2A, PIK3C3, PIK3CA, PIK3CB, PIK3R2, PIM2, PINK1, PIP4K2A, PIP4K2B, PIP4K2C, PJVK, PLEKHF1, PLK2, PLK3, POLDIP2, PRKAA1, PRKAA2, PRKAB1, PRKAB2, PRKACA, PRKAG1, PRKAG2, PRKAG3, PRKD1, PRKN, PSAP, PTPN22, PYCARD, QSOX1, RAB39B, RAB3GAP1, RAB3GAP2, RAB7A, RAB8A, RALB, RASIP1, RB1CC1, RETREG1, RETREG3, RHEB, RIPK2, RMC1, RNF152, RNF41, RNF5, ROCK1, RPTOR, RRAGA, RRAGB, RRAGC, RRAGD, RUBCN, RUFY4, SCFD1, SCOC, SEC22B, SESN1, SESN2, SESN3, SH3BP4, SH3GLB1, SIRT1, SIRT2, SLC38A9, SMCR8, SMG1, SNCA, SNRNP70, SNX32, SNX5, SNX6, SPTLC1, SPTLC2, SQSTM1, SREBF1, SREBF2, STAT3, STBD1, STING1, STK11, STUB1, SUPT5H, SVIP, SYNPO2, TAB2, TAB3, TBC1D14, TBC1D25, TBK1, TEX264, TFEB, TICAM1, TIGAR, TLK2, TMEM150A, TMEM150B, TMEM150C, TMEM39A, TMEM39B, TMEM59, TOMM7, TP53, TP53INP1, TP53INP2, TPCN1, TPCN2, TREM2, TRIB3, TRIM13, TRIM14, TRIM21, TRIM22, TRIM27, TRIM34, TRIM38, TRIM5, TRIM6, TRIM65, TRIM68, TRIM8, TRIML1, TRIML2, TSC1, TSC2, TSPO, UBA5, UBQLN1, UBQLN2, UBQLN4, UCHL1, UFC1, UFL1, UFM1, ULK1, USP10, USP13, USP30, USP33, USP36, UVRAG, VDAC1, VPS13C, VPS13D, VPS26A, VPS26B, VPS35, WAC, WASHC1, WDFY3, WDR24, WDR41, WDR6, WDR81, WIPI2, ZC3H12A, ZKSCAN3, ZMPSTE24
Column: 41598_2024_68844_MOESM3_ESM.xlsx-Sheet1-Unnamed_7

Genes (94): AIFM1, ALOX15, BAX, BCL2, BID, BIRC2, BIRC3, CAMK2B, CAPN1, CAPN2, CASP1, CASP8, CFLAR, CHMP1A, CHMP2A, CHMP2B, CHMP4A, CHMP4B, CHMP4C, CHMP5, CHMP6, CHMP7, CYBB, CYLD, DNM1L, EIF2AK2, FADD, FAF1, FAS, FASLG, FTH1, FTL, GLUD1, GLUD2, HMGB1, HSP90AA1, IFNAR1, IFNAR2, IFNB1, IFNG, IFNGR1, IFNGR2, IL1A, IL1B, IL33, IRF9, JAK1, JAK2, JAK3, MAPK8, MLKL, NLRP3, PARP1, PGAM5, PLA2G4A, PPIA, PPID, PYCARD, RBCK1, RIPK1, RIPK3, RNF31, SHARPIN, SMPD1, SPATA2, SQSTM1, STAT1, STAT2, STAT3, STAT4, STAT5A, STAT5B, STAT6, TICAM1, TLR3, TLR4, TNF, TNFAIP3, TNFRSF10A, TNFRSF10B, TNFRSF1A, TNFSF10, TRADD, TRAF2, TRAF5, TRPM7, TYK2, USP21, VDAC1, VDAC2, VDAC3, VPS4A, XIAP, ZBP1
Column: 41598_2024_68844_MOESM3_ESM.xlsx-Sheet1-Unnamed_9

Genes (14): ATP7A, ATP7B, CDKN2A, DLAT, DLD, FDX1, GCSH, GLS, LIAS, LIPT1, MTF1, PDHA1, PDHB, SLC31A1
Column: 41598_2024_68844_MOESM3_ESM.xlsx-Sheet1-Unnamed_11

Genes (6): ADPRS, AIFM1, HSPA1A, MIF, OGG1, RNF146
Column: 41598_2024_68844_MOESM3_ESM.xlsx-Sheet1-Unnamed_13

Genes (12): ATG5, ATG7, BECN1, CDC42, CDH1, CTNNA1, CYBB, MYH14, RHOA, RNF146, RUBCN, UVRAG
Column: 41598_2024_68844_MOESM3_ESM.xlsx-Sheet1-Unnamed_14

Genes (7): CAMP, ELANE, MIA, MMP1, MPO, PADI4, SLC8A1
Column: 41598_2024_68844_MOESM3_ESM.xlsx-Sheet1-Unnamed_17

Genes (219): ABCA2, ABCB9, ACP2, ACP5, ADGRE2, AGA, AP1B1, AP1G1, AP1M1, AP1M2, AP1S1, AP1S2, AP1S3, AP3B1, AP3B2, AP3D1, AP3M1, AP3M2, AP3S1, AP3S2, AP4B1, AP4E1, AP4M1, AP4S1, ARF1, ARL8B, ARSA, ARSB, ARSG, ASAH1, ATP10B, ATP13A2, ATP6AP1, ATP6V0A1, ATP6V0A2, ATP6V0A4, ATP6V0B, ATP6V0C, ATP6V0D1, ATP6V0D2, ATP6V1H, BLK, BLOC1S1, BLOC1S2, BORCS5, BORCS6, BTK, CBL, CD164, CD300A, CD63, CD68, CD84, CHGA, CLN3, CLN5, CLNK, CLTA, CLTB, CLTC, CLTCL1, CLU, CPLX2, CTNS, CTSA, CTSB, CTSC, CTSD, CTSE, CTSF, CTSG, CTSH, CTSK, CTSL, CTSO, CTSS, CTSV, CTSW, CTSZ, DEF8, DNASE2, DNASE2B, ENTPD4, FER, FERRY3, FES, FGR, FLCN, FOXF1, FTH1, FTL, FUCA1, GAA, GAB2, GALC, GALNS, GATA2, GBA1, GCC2, GGA1, GGA2, GGA3, GLA, GLB1, GM2A, GNPTAB, GNPTG, GNS, GUSB, HDAC6, HEXA, HEXB, HGS, HGSNAT, HMOX1, HPS6, HSPA8, HYAL1, IDS, IDUA, IGF2R, IL13, IL13RA2, IL4, IL4R, KIF1B, KIT, KXD1, LAMP1, LAMP2, LAMP3, LAMTOR1, LAPTM4A, LAPTM4B, LAPTM5, LAT, LAT2, LGALS9, LGMN, LIPA, LRRK2, LYN, M6PR, MAN2B1, MANBA, MAP1LC3A, MAP6, MCOLN1, MFSD8, MILR1, MRGPRX2, MT3, MYH9, NAGA, NAGLU, NAGPA, NAPSA, NCOA4, NDEL1, NEDD4, NEU1, NPC1, NPC2, NR4A3, PDPK1, PIK3C3, PIK3CD, PIK3CG, PIP4K2A, PIP4K2B, PIP4P1, PLA2G15, PLA2G3, PLEKHM1, PLEKHM2, PPT1, PPT2, PSAP, PSAPL1, PTGDR, PTGDS, RAB34, RAB3A, RAB7A, RAC2, RUBCNL, S100A13, SCARB2, SGSH, SLC11A1, SLC11A2, SLC17A5, SMPD1, SNAP23, SNAPIN, SNX16, SNX4, SORL1, SORT1, SPAG9, SPHK2, SQSTM1, STXBP1, STXBP2, SUMF1, SYK, SYTL4, TCIRG1, TFEB, TMEM106B, TPP1, TSLIG3A, UNC13D, VAMP7, VAMP8, VPS33A, VPS33B, VPS4A, ZFYVE16
Column: 41598_2024_68844_MOESM3_ESM.xlsx-Sheet1-Unnamed_19

Genes (6): CA9, CHUK, IKBKB, IKBKG, NFKB1, RELA
Column: 41598_2024_68844_MOESM3_ESM.xlsx-Sheet1-Unnamed_20

Genes (9): BRCA1, BRCA2, CDKN1A, CDKN2A, FANCD2, ITPR1, LRRK2, SYNPO2, TP63
Column: 41598_2024_68844_MOESM3_ESM.xlsx-Sheet2-ERBB3

Genes (2362): A2M, AARD, AASS, ABCA6, ABCA8, ABCA9, ABCB1, ABCC4, ABCC9, ABI3BP, ABL1, ABLIM1, ABLIM3, ABRACL, ACACB, ACKR1, ACKR3, ACKR4, ACOT4, ACOX2, ACTA2, ACTC1, ACTG2, ACTL6A, ACTN1, ACTN2, ACVRL1, ACYP1, ADAM33, ADAM8, ADAMTS1, ADAMTS15, ADAMTS4, ADAMTS5, ADAMTS8, ADAMTS9, ADAMTSL3, ADAMTSL4, ADARB1, ADCK5, ADCY5, ADCY9, ADCYAP1, ADGRA2, ADGRB3, ADGRD1, ADGRF4, ADGRG1, ADGRL4, ADH1B, ADH1C, ADM2, ADRA1D, ADRA2A, ADRB2, ADRB3, AEBP1, AFF3, AGMAT, AGR3, AGRN, AGT, AGTR1, AHNAK, AHNAK2, AIF1L, AK4, AKAP12, AKAP13, AKAP19, AKAP6, AKR1B10, AKT3, ALDH1A1, ALDH1B1, ALDH1L1, ALDH2, ALDH3B2, ALDH7A1, ALG3, ALKAL2, ALPP, AMH, AMOTL1, ANGPT1, ANGPTL1, ANGPTL2, ANGPTL7, ANK2, ANKEF1, ANKRD29, ANKRD35, ANKRD44, ANLN, ANO5, ANO9, ANTXR2, ANXA1, ANXA6, ANXA8, ANXA8L1, AOC3, AOX1, AP1G2, AP1M2, AP1S1, APBB1, APCDD1, APCDD1L, APLN, APOBEC3A, APOBEC3B, APOC1, APOD, APOLD1, AQP1, AR, ARC, AREG, ARG2, ARHGAP10, ARHGAP11A, ARHGAP20, ARHGAP24, ARHGAP39, ARHGAP40, ARHGAP6, ARHGEF15, ARHGEF17, ARHGEF19, ARHGEF25, ARHGEF26, ARHGEF37, ARHGEF39, ARHGEF6, ARID5A, ARID5B, ARL4D, ARL6IP1, ARMCX1, ARRDC1, ARRDC4, ASB2, ASB5, ASF1B, ASPA, ASPM, ASTL, ATAD2, ATAD3A, ATAD3B, ATAD5, ATF3, ATOH8, ATP13A2, ATP1A2, ATP1B2, ATP2B4, ATP5MF, ATP8B2, ATXN1, AUNIP, AURKA, AURKB, AVPR1A, AVPR2, AXIN2, AXL, B3GALT2, B3GNT3, B4GALNT4, B4GALT3, BAG2, BAIAP2L1, BAIAP2L2, BARX1, BAX, BCHE, BCL2, BCL2L12, BCL2L2, BDKRB1, BDKRB2, BDNF, BEX1, BHMT2, BICDL1, BICDL2, BID, BIN1, BIRC5, BLM, BLOC1S3, BMERB1, BMP2, BMP4, BMP5, BMP8B, BMX, BNC2, BOC, BOP1, BORA, BRCA1, BRCA2, BRI3BP, BRIP1, BRMS1, BTC, BTG2, BTNL9, BUB1, BUB1B, C11orf96, C12orf75, C14orf132, C16orf54, C16orf89, C19orf73, C1QL1, C1QTNF2, C1QTNF6, C1QTNF7, C1R, C1S, C1orf159, C1orf21, C1orf210, C1orf35, C1orf53, C21orf58, C2CD4B, C2orf15, C3, C3orf18, C3orf70, C4A, C4B, C5orf46, C7, C8orf88, CA11, CA2, CA9, CAB39L, CACHD1, CACNA1C, CACNA1H, CACNA2D1, CACNB2, CACNB3, CACNG4, CADM3, CALD1, CALR, CAMK2A, CAMK2N2, CAMSAP3, CAND2, CAP2, CAPG, CAPN6, CARD11, CASP14, CASP2, CASQ2, CATSPER1, CAV1, CAVIN1, CAVIN2, CBLC, CBX2, CBX6, CBX7, CBX8, CC2D2A, CCDC102A, CCDC136, CCDC137, CCDC14, CCDC167, CCDC3, CCDC34, CCDC60, CCDC69, CCDC80, CCDC9B, CCL19, CCL2, CCL21, CCL23, CCN1, CCN2, CCN5, CCN6, CCNA2, CCNB1, CCNB2, CCND2, CCNE1, CCNE2, CCNF, CCNL2, CCNO, CD1C, CD200, CD209, CD22, CD24, CD248, CD300LG, CD302, CD34, CD36, CD52, CD55, CD69, CD79B, CD93, CD99L2, CDC20, CDC25A, CDC25C, CDC42BPA, CDC42BPG, CDC42EP3, CDC45, CDC6, CDC7, CDCA2, CDCA3, CDCA4, CDCA5, CDCA7, CDCA8, CDCP1, CDH1, CDH11, CDH19, CDH24, CDH3, CDH5, CDIP1, CDK1, CDK2, CDK5, CDK5RAP3, CDKN1A, CDKN1C, CDKN2A, CDKN3, CDO1, CDON, CDS1, CDT1, CELF2, CELSR3, CEMIP, CEND1, CENPA, CENPE, CENPF, CENPH, CENPI, CENPK, CENPM, CENPO, CENPU, CENPW, CENPX, CEP126, CEP131, CEP55, CEP85, CEP85L, CERS4, CES1, CFD, CFH, CFL2, CGN, CGNL1, CGREF1, CH25H, CHAC1, CHAF1A, CHAF1B, CHEK1, CHI3L1, CHMP4C, CHRDL1, CHRDL2, CHRM2, CHRM3, CHTF18, CIAO2A, CIDEA, CIDEC, CILP, CIMAP1C, CIP2A, CIT, CKAP2, CKAP2L, CKB, CKMT2, CKS1B, CKS2, CLCA4, CLDN11, CLDN5, CLDN7, CLDN9, CLEC10A, CLEC14A, CLEC3A, CLEC3B, CLIC2, CLIC3, CLIC4, CLIP3, CLIP4, CLMB, CLMP, CLSPN, CLSTN3, CLU, CMA1, CMPK2, CMTM5, CMTM7, CNFN, CNIH2, CNKSR1, CNN1, CNNM1, CNRIP1, CNTFR, CNTN1, CNTN3, CNTN4, CNTNAP1, COASY, COL10A1, COL11A1, COL14A1, COL16A1, COL19A1, COL21A1, COL4A4, COL4A5, COL4A6, COL6A1, COL6A2, COL6A3, COL7A1, COL8A2, COLEC11, COLEC12, COLGALT2, COMTD1, COPZ2, CORO1C, CORO2B, COX7A1, COXFA4L3, CPA3, CPA6, CPE, CPEB1, CPEB2, CPEB4, CPED1, CPQ, CPVL, CPXM1, CPXM2, CRB3, CREB3L1, CREB5, CREM, CRISP3, CRISPLD2, CRLF1, CRTAC1, CRTAP, CRY2, CRYAB, CRYBG2, CRYM, CSAG1, CSAG3, CSDC2, CSF1, CSF3, CSGALNACT1, CSPG4, CSRNP1, CSRP1, CST1, CST2, CST4, CST6, CST7, CTSF, CTSG, CTSK, CTSV, CTTNBP2, CTU1, CX3CL1, CXADR, CXCL10, CXCL11, CXCL12, CXCL14, CXCL2, CXCL5, CXCR2, CXCR4, CYB561, CYBRD1, CYFIP2, CYGB, CYP1B1, CYP27A1, CYP27B1, CYP2J2, CYP39A1, CYRIA, CYS1, CYTL1, CYYR1, DAAM2, DACH1, DACT1, DACT3, DAPL1, DARS2, DBF4, DBNDD1, DCHS1, DCLK1, DCLK2, DCN, DCUN1D3, DDIAS, DDR2, DDX11, DDX39A, DEFB126, DENND2A, DENND2B, DENND5A, DEPDC1, DEPDC1B, DES, DGKG, DGLUCY, DHCR24, DHCR7, DIAPH3, DIO3, DIPK2B, DIRAS1, DIRAS3, DIXDC1, DKK1, DKK3, DLC1, DLGAP5, DLX5, DLX6, DMBX1, DMD, DMGDH, DMPK, DMRTA2, DNA2, DNAAF9, DNAJB4, DNAJB5, DNAJC18, DNALI1, DNASE1L3, DNMT3B, DOCK11, DOK6, DONSON, DPP3, DPT, DPYD, DPYSL2, DPYSL3, DQX1, DSC2, DSCC1, DSG2, DSN1, DSP, DSTN, DTL, DTNA, DTX4, DTYMK, DUS1L, DUSP1, DUSP2, DUSP23, DUSP5, DUSP8, DUSP9, DYNC1I1, DYNC2I2, DYSF, DZIP1, E2F1, E2F2, E2F7, E2F8, EBF1, EBF2, EBF3, EBF4, EBP, ECM1, ECM2, ECRG4, ECT2, EDARADD, EDIL3, EDNRA, EDNRB, EEF1A1, EEF1AKMT4, EEIG2, EEPD1, EFCC1, EFEMP1, EFEMP2, EFNA1, EFNA3, EFNA4, EGR1, EGR2, EGR3, EHD2, EHF, EID3, EIF2AK1, EIF3L, EIF4E3, EIF4EBP1, ELANE, ELMO3, ELN, EMCN, EME1, EMILIN1, EML1, EMP1, EMP3, ENOX1, ENPP2, ENPP6, ENTPD1, ENTREP1, EPB41L2, EPB41L3, EPCAM, EPDR1, EPHA1, EPHA3, EPHA7, EPHB2, EPHX1, EPHX2, EPM2A, EPN3, EPOP, EPPK1, EPS8, EPS8L1, EPS8L2, ERBB3, ERCC6L, ERRFI1, ERVMER34-1, ESCO2, ESM1, ESPL1, ESPN, ESR1, ESRP1, ESRP2, ETS2, ETV4, ETV7, EVA1A, EVA1C, EVC, EVPL, EXO1, EXOSC4, EZH2, F10, F11R, F12, F13A1, F3, F8, FAAH, FAAP24, FABP4, FABP6, FAIM2, FAM107A, FAM110A, FAM110B, FAM110D, FAM111B, FAM124A, FAM13B, FAM149A, FAM162B, FAM171A1, FAM171A2, FAM180A, FAM180B, FAM20C, FAM229B, FAM241B, FAM24B, FAM43A, FAM50B, FANCA, FANCB, FANCD2, FANCF, FANCI, FASN, FAT4, FAXDC2, FBLN1, FBLN2, FBLN5, FBN1, FBN2, FBXL22, FBXL6, FBXL7, FBXO32, FBXO41, FBXO6, FBXW9, FCER1A, FCER2, FCHO1, FCN1, FCRLB, FEN1, FERMT1, FERMT2, FEZ1, FGF10, FGF2, FGF7, FGF9, FGFR1, FGL2, FHL1, FHL5, FIBIN, FIGNL1, FILIP1, FILIP1L, FIRRM, FKBP5, FKBPL, FLAD1, FLNA, FLNC, FMOD, FNBP1, FNDC10, FOLR2, FOS, FOSB, FOSL1, FOXF1, FOXM1, FOXN3, FOXP2, FREM1, FRMD3, FRY, FSCN1, FSD1, FSTL1, FUOM, FUT3, FXYD3, FXYD6, FYCO1, FYN, FZD2, FZD7, G0S2, GABARAPL1, GADD45B, GAL, GALE, GALNT14, GALNT15, GALNT16, GALNT17, GALNT3, GALNT6, GAMT, GARNL3, GAS1, GAS6, GAS7, GATA3, GATA5, GATA6, GDF10, GDPD3, GEM, GEN1, GFPT2, GFRA1, GFRA2, GFRA3, GFUS, GGCT, GGH, GGTA1, GHR, GIMAP7, GINS1, GINS2, GINS4, GJA1, GJB2, GJB3, GJB6, GJB7, GJC2, GLI1, GLI2, GLIPR2, GLP2R, GLT8D2, GMNN, GNA14, GNAL, GNAO1, GNAZ, GNG11, GNG5, GNG7, GOLGA8A, GPAT3, GPBAR1, GPC2, GPC3, GPC6, GPD1L, GPER1, GPIHBP1, GPM6A, GPM6B, GPR15, GPR155, GPR183, GPR78, GPRASP1, GPRASP2, GPRC5A, GPRIN1, GPT2, GPX3, GRB10, GRB7, GREM2, GRHL1, GRHL2, GRIK5, GRIN2D, GRK5, GSDMB, GSN, GSTM3, GSTM5, GTPBP3, GTSE1, GUCA2A, GULP1, GYPC, H1-2, H1-4, H2AC11, H2AC13, H2AC20, H2AC25, H2AC6, H2AC8, H2AX, H2BC11, H2BC12, H2BC17, H2BC18, H2BC21, H2BC26, H2BC4, H2BC5, H2BC7, H2BC8, H2BC9, H3C10, H3C2, H3C3, H3C8, H4C5, H4C9, HAAO, HABP4, HACD1, HAND1, HAND2, HAS1, HASPIN, HBA2, HBB, HBEGF, HCAR1, HCAR2, HDAC4, HDC, HELLS, HENMT1, HEPH, HES2, HES4, HGF, HGH1, HHIP, HIC1, HIF3A, HILPDA, HIP1R, HIPK3, HJURP, HLF, HMCN2, HMGA1, HMGB2, HMGB3, HMMR, HOMER3, HOOK1, HOXA13, HOXB5, HOXB6, HOXB7, HOXB9, HOXC13, HOXC4, HOXC6, HOXC9, HPD, HPGD, HPGDS, HPSE2, HRC, HROB, HSBP1L1, HSD11B1, HSD17B1, HSD17B6, HSPA12B, HSPA1A, HSPA2, HSPB3, HSPB6, HSPB7, HSPB8, HSPG2, HTR1B, HTRA3, HUNK, HYAL1, IBSP, ID2, ID4, IER3, IER5L, IFFO1, IFI27, IFI6, IGDCC4, IGF2BP3, IGFBP2, IGFBP3, IGFBP5, IGFBP6, IGFL1, IGFL2, IGIP, IGSF10, IGSF21, IGSF3, IGSF8, IGSF9, IGSF9B, IL11RA, IL16, IL22RA1, IL33, IL34, IL6, IL6R, IL6ST, IMPA2, INA, INAVA, INCENP, INHBA, INHBB, INKA2, INMT, INPP5A, INSYN1, IQANK1, IQGAP3, IRAG1, IRF5, IRF6, IRF7, ISG15, ISLR, ISYNA1, ITGA1, ITGA5, ITGA7, ITGA8, ITGA9, ITGB1BP2, ITGB3, ITGB4, ITGB6, ITIH5, ITM2A, ITPKB, ITPR1, ITPR3, ITPRIP, JAM2, JAM3, JAZF1, JCAD, JDP2, JPH2, JPT1, JTB, JUN, JUNB, JUND, JUP, KANK1, KANK2, KAT2A, KATNAL1, KBTBD11, KCNA5, KCNB1, KCND3, KCNE4, KCNG1, KCNH2, KCNJ8, KCNK2, KCNK3, KCNMA1, KCNMB1, KCNN3, KCNN4, KCNQ4, KCTD12, KDELR3, KDF1, KHDC4, KIAA0513, KIF11, KIF14, KIF15, KIF18A, KIF18B, KIF20A, KIF20B, KIF22, KIF23, KIF24, KIF26A, KIF26B, KIF2C, KIF3C, KIF4A, KIFC1, KIFC2, KISS1, KIT, KITLG, KIZ, KLC3, KLF10, KLF13, KLF15, KLF2, KLF4, KLF6, KLF9, KLHDC1, KLHDC7B, KLHL13, KLHL17, KLHL41, KLHL5, KLRB1, KNL1, KNSTRN, KNTC1, KPNA2, KREMEN2, KRT14, KRT16, KRT17, KRT18, KRT19, KRT24, KRT6A, KRT7, KRT8, KRT81, KRTAP4-1, KRTCAP3, L1CAM, LAD1, LAMA2, LAMA4, LAMB2, LAMC2, LAMC3, LAMP3, LARGE1, LARGE2, LATS2, LBX2, LDB2, LDB3, LDLR, LDLRAD2, LDOC1, LEPR, LGALS2, LGALS4, LGI4, LGR6, LHFPL6, LIF, LIFR, LIG1, LILRB5, LIMCH1, LIMD2, LIME1, LIMS2, LIPG, LIX1L, LLGL2, LMCD1, LMNB1, LMNB2, LMO3, LMOD1, LMOD3, LONRF1, LONRF2, LPAR1, LPAR2, LPAR5, LPCAT1, LPP, LRCH2, LRFN5, LRIG1, LRP1, LRRC15, LRRC17, LRRC2, LRRC32, LRRC3B, LRRC45, LRRC4B, LRRC61, LRRFIP1, LRRK2, LRRN4CL, LSAMP, LSM4, LSP1, LSR, LTBP1, LTBP4, LUM, LY6E, LY6K, LYNX1, LYPD6B, LYPLA2, LYVE1, MAD2L1, MAD2L2, MAF, MAFF, MAGEA10, MAGEA12, MAGEA3, MAGEA4, MAGEA6, MAGEA9B, MAL2, MALL, MAMDC2, MAN1A1, MANEAL, MANF, MAOA, MAOB, MAP1A, MAP1B, MAP3K20, MAP3K8, MAP6, MAPK13, MAPK15, MAPK4, MAPK8IP1, MAPK8IP2, MAPRE2, MAPT, MARCKSL1, MARVELD3, MASP1, MAT2A, MATN2, MATN3, MBOAT7, MCAM, MCM10, MCM2, MCM4, MCM5, MCM7, MDFI, MDK, ME1, MEDAG, MEF2C, MEF2D, MEIS1, MEIS2, MELK, MELTF, MEN1, MEOX1, MEOX2, MEST, METTL24, MEX3A, MFAP2, MFAP4, MFAP5, MGLL, MGME1, MGP, MICB, MICU3, MID2, MIEN1, MIIP, MIS18A, MITF, MKI67, MKRN2OS, MKX, MLXIP, MMP1, MMP11, MMP13, MMP2, MMP9, MMRN1, MN1, MOCOS, MOGS, MORN5, MOXD1, MPDZ, MPEG1, MPP7, MPPED2, MPV17L, MPZ, MRAS, MRC1, MRC2, MREG, MRGBP, MRGPRF, MRM1, MROH6, MRPL12, MRPS12, MRPS26, MS4A1, MS4A2, MSI1, MSRB3, MSX1, MT-ND6, MT1A, MT1H, MT1M, MTBP, MTFR2, MTHFD1L, MTURN, MUC21, MXD3, MXRA7, MYADM, MYBL2, MYC, MYCL, MYCT1, MYEOV, MYH11, MYH14, MYH3, MYL9, MYLK, MYO19, MYOC, MYOCD, MYOM1, MYOM2, MYRIP, MYZAP, NAA40, NACAD, NACC2, NAGS, NAP1L2, NAP1L3, NAP1L5, NAT14, NAV3, NBEA, NCALD, NCAM1, NCAPD2, NCAPG, NCAPG2, NCAPH, NCKAP1L, NCOA7, NCS1, NDC1, NDC80, NDN, NDNF, NECAB1, NECTIN1, NECTIN4, NEDD9, NEGR1, NEIL3, NEK2, NES, NETO2, NEURL1, NEURL1B, NEXN, NFASC, NFATC1, NFATC2, NFATC4, NFE2L3, NFIA, NFIB, NFIC, NFIL3, NFIX, NFKBIZ, NGF, NGFR, NHERF1, NHSL2, NHSL3, NIBAN1, NICOL1, NKAPL, NKD1, NLGN1, NLRP7, NMB, NME1, NMU, NNAT, NOVA1, NPAS4, NPIPB15, NPR1, NPR2, NPTX1, NR2F1, NR2F6, NR3C1, NR3C2, NR4A1, NR4A2, NR4A3, NRG2, NRN1, NRP2, NRXN2, NT5DC3, NT5E, NTF3, NTN1, NTNG1, NTRK2, NTRK3, NUDT1, NUDT10, NUDT11, NUDT5, NUDT8, NUF2, NUP210, NXN, NXPH3, NXPH4, OAS1, OAS3, OAT, OCIAD2, ODC1, OGN, OIP5, OLFM1, OLFM4, OLFML1, OLFML3, OLR1, OMD, ORC1, ORC6, OSBPL10, OSBPL1A, OSR1, OSR2, OTX1, OVOL2, OXER1, OXLD1, P2RX1, P2RY1, P2RY14, P3H2, P3H4, PABPC1L, PABPN1, PACC1, PAFAH1B3, PALLD, PALM, PALM2AKAP2, PALM3, PAM, PAMR1, PANX2, PAQR4, PAQR8, PARD3B, PARM1, PARP12, PARPBP, PARVA, PAXX, PBK, PBX1, PBXIP1, PCDH18, PCDH7, PCDHB4, PCDHGB7, PCDHGC3, PCGF1, PCK2, PCLAF, PCNA, PCOLCE, PCOLCE2, PCP4, PCP4L1, PCSK1N, PCSK2, PDE1A, PDE1C, PDE2A, PDE3B, PDE4B, PDE4D, PDE5A, PDE7B, PDGFC, PDGFD, PDGFRA, PDIA4, PDK4, PDLIM3, PDLIM4, PDLIM7, PDRG1, PDXK, PDZD4, PDZK1IP1, PDZRN3, PDZRN4, PECAM1, PEG10, PELI2, PER1, PER2, PER3, PFDN2, PFDN6, PFKFB4, PGAP4, PGM5, PGP, PGR, PHLDA1, PHLDB2, PHYHD1, PHYHIP, PI15, PI16, PI3, PID1, PIERCE1, PIF1, PIK3R1, PIMREG, PIP4P2, PIPOX, PITX1, PITX2, PJA2, PKD1, PKDCC, PKIG, PKMYT1, PKNOX2, PKP1, PKP3, PLA2G15, PLA2G2A, PLA2G2F, PLA2G4A, PLA2G5, PLAAT5, PLAC9, PLAU, PLCB4, PLCD4, PLCL1, PLEK2, PLEKHA4, PLEKHO1, PLEKHO2, PLIN1, PLIN4, PLK1, PLK4, PLN, PLP1, PLPP1, PLPP2, PLPP3, PLPP4, PLPP7, PLPPR4, PLSCR4, PLXDC2, PLXNA1, PMP2, PMP22, PNKP, PNMA1, PNMA2, PNMA8A, PNPLA7, PNRC1, POC1A, PODN, PODXL2, POLD1, POLE2, POLQ, POLR1G, POLR2H, POP7, POPDC1, POPDC2, POU2AF1, POU5F1, POU6F1, PPARGC1A, PPARGC1B, PPM1K, PPM1L, PPP1R12A, PPP1R12B, PPP1R13L, PPP1R14A, PPP1R14B, PPP1R14C, PPP1R14D, PPP1R15A, PPP1R16A, PPP1R16B, PPP1R1A, PPP1R1B, PPP1R35, PPP1R3B, PPP1R3C, PPP2R2B, PRAME, PRDM6, PRDM8, PRELP, PREX2, PRICKLE2, PRIMA1, PRKAA2, PRKACB, PRKAG2, PRKAR2B, PRKCB, PRKCZ, PRKD1, PRKG1, PRKN, PROM2, PROS1, PROSER2, PROX1, PRR11, PRR15L, PRR19, PRR36, PRR7, PRRG2, PRRG3, PRRX2, PRSS16, PRSS22, PRSS23, PRSS35, PRSS8, PRUNE2, PSAT1, PSD, PSENEN, PSME2, PSMG3, PSORS1C2, PSRC1, PTCH1, PTGDS, PTGER3, PTGER4, PTGES3L, PTGFR, PTGIS, PTGS1, PTGS2, PTH1R, PTK6, PTK7, PTPRD, PTPRN2, PTPRS, PTTG1, PTX3, PYCARD, PYCR1, PYCR3, PYGB, PYGM, RAB11FIP4, RAB17, RAB23, RAB25, RAB30, RAB37, RAB3IL1, RAB3IP, RAB9B, RAC3, RACGAP1, RAD51, RAD51AP1, RAD54L, RAD9A, RAI2, RAMP1, RAMP3, RANBP1, RANBP3L, RAP1A, RAP1GAP, RARB, RARRES2, RASA3, RASD1, RASGRP2, RASL11A, RASL12, RASSF2, RASSF3, RASSF7, RASSF8, RBBP8NL, RBFOX3, RBL1, RBM24, RBMS3, RBP1, RBP4, RBP7, RBPMS, RBPMS2, RCAN1, RCAN2, RCBTB2, RCC1, RCC2, RCSD1, RDM1, RECK, RECQL4, REEP1, REEP2, REEP4, REEP6, RELL2, RELN, RERG, RERGL, REV3L, RFC2, RFC3, RFC4, RFC5, RFLNB, RFX2, RGCC, RGL1, RGL3, RGMA, RGN, RGS1, RGS19, RGS2, RGS20, RGS5, RHBDF2, RHBG, RHEBL1, RHEX, RHOB, RHOJ, RHOV, RHPN1, RIBC2, RIC3, RIPPLY3, RMI2, RNASE7, RND1, RND3, RNF112, RNF122, RNF145, RNF150, RNF180, ROR1, ROR2, RORA, RPA3, RPRM, RPS6KA1, RPS6KA2, RRAD, RRAGD, RRAS, RRM2, RSAD2, RSPO2, RSPO3, RSRP1, RTKN, RTKN2, RTL5, RTN4R, RUMY2, RUMY4, RUNDC3B, RUNX1T1, RUSC2, RXRG, RYR2, S100A11, S100A14, S100B, S1PR1, S1PR5, SAC3D1, SACK1A, SACK1H, SALL4, SAMD10, SAMD11, SAMD4A, SAPCD2, SASH1, SATB1, SBK1, SBSPON, SCARA3, SCARA5, SCD, SCN11A, SCN1B, SCN4B, SCN7A, SCRG1, SCUBE1, SCUBE2, SCUBE3, SCX, SDC1, SDC2, SDC3, SDF2L1, SEC14L2, SELE, SELENBP1, SELENOM, SELENOP, SELP, SEMA3A, SEMA3B, SEMA3D, SEMA3E, SEMA3G, SEPTIN3, SERINC1, SERINC2, SERP2, SERPINA1, SERPINB11, SERPIND1, SERPINE2, SERPINF1, SERPING1, SERTAD1, SESN3, SETBP1, SETD7, SEZ6L2, SFN, SFRP1, SFRP2, SFRP5, SGCA, SGCB, SGCD, SGCE, SGCG, SGK1, SGMS2, SGO1, SGO2, SH2D3A, SH3BGR, SH3BGRL, SH3BGRL2, SH3BP1, SH3D19, SH3GL2, SH3RF3, SHC2, SHCBP1, SHE, SHH, SHISA3, SHISAL1, SHMT2, SIK1, SIM2, SIRT7, SIX1, SIX4, SKA1, SKA3, SKP2, SLC12A8, SLC15A1, SLC16A13, SLC16A2, SLC16A3, SLC16A4, SLC16A7, SLC19A1, SLC1A6, SLC22A17, SLC22A3, SLC24A3, SLC25A10, SLC25A22, SLC25A23, SLC25A25, SLC25A39, SLC25A4, SLC26A6, SLC29A2, SLC2A3, SLC2A4, SLC2A6, SLC33A2, SLC35A2, SLC35F2, SLC37A4, SLC38A7, SLC39A11, SLC39A4, SLC40A1, SLC43A1, SLC4A11, SLC50A1, SLC51B, SLC52A2, SLC5A6, SLC5A7, SLC66A1, SLC68A1, SLC7A3, SLC8A1, SLC9A9, SLIT2, SLIT3, SLMAP, SMAD7, SMAD9, SMARCD3, SMC4, SMIM10, SMIM22, SMKR1, SMOC2, SMPDL3B, SMPX, SMTN, SMTNL2, SMUG1, SMYD2, SNED1, SNRPB, SNRPF, SNTA1, SNX10, SOBP, SOCS2, SOCS3, SOD2, SOD3, SORBS1, SORBS2, SORCS1, SORCS2, SOSTDC1, SOWAHC, SOX10, SOX17, SOX4, SOX7, SOX9, SP6, SPAG4, SPAG5, SPARCL1, SPART, SPC24, SPC25, SPEG, SPINT1, SPINT2, SPON1, SPP1, SPRY1, SPRY2, SPTBN2, SQLE, SRD5A1, SRD5A2, SREBF1, SRF, SRGN, SRL, SRPX, SSBP2, SSC5D, SSPN, SSTR1, ST14, ST8SIA1, STAC, STAP2, STARD13, STARD8, STARD9, STC1, STEAP3, STEAP4, STIL, STK32B, STK40, STMN1, STOM, STON1, STRIP2, STUM, STX2, STXBP1, STXBP2, STXBP6, SULT1C4, SVEP1, SVIL, SYBU, SYNC, SYNE1, SYNE4, SYNGR1, SYNGR2, SYNM, SYNPO, SYNPO2, SYPL2, SYT11, SYT7, SYTL1, TAC1, TACC1, TACC2, TACC3, TACR1, TACR2, TACR3, TACSTD2, TAGLN, TAMALIN, TARBP2, TBL1X, TBX1, TBX20, TBX4, TBX5, TCEA3, TCEAL1, TCEAL2, TCEAL3, TCEAL5, TCEAL7, TCF19, TCF21, TCF3, TCF4, TCF7L1, TCIM, TDO2, TEAD1, TEDC2, TEF, TEK, TENT5A, TENT5B, TENT5C, TEPSIN, TES, TESMIN, TFAP2A, TFAP2C, TFAP4, TFPI, TFR2, TGFA, TGFB1I1, TGFB3, TGFBR2, TGFBR3, TGM2, THBS1, THEM6, THRA, THSD4, TICRR, TIMELESS, TIMP2, TIMP3, TIMP4, TINAGL1, TINCR, TIPARP, TIPE3, TK1, TLCD1, TLCD4, TLE2, TLE4, TLN1, TMC4, TMC6, TMCC3, TMEM100, TMEM102, TMEM108, TMEM119, TMEM125, TMEM132A, TMEM132C, TMEM150C, TMEM160, TMEM184A, TMEM200B, TMEM220, TMEM223, TMEM238, TMEM252, TMEM255A, TMEM273, TMEM35A, TMEM44, TMEM47, TMEM52, TMEM52B, TMEM74B, TMEM88, TMEM8B, TMEM97, TMOD1, TMSB10, TMSB15A, TMT1A, TMT1B, TMTC1, TMUB1, TMX4, TNFAIP3, TNFAIP6, TNFRSF25, TNFSF12, TNIK, TNNT1, TNNT3, TNS1, TNS2, TNXB, TOMM34, TOMM40, TONSL, TOP2A, TOP6BL, TOX, TOX2, TP53INP2, TP63, TP73, TPD52L1, TPM1, TPM2, TPPP, TPPP3, TPSAB1, TPSB2, TPSD1, TPSG1, TPST1, TPX2, TRABD2B, TRAF2, TRAF4, TRAIP, TREM2, TRIB1, TRIB3, TRIM17, TRIM63, TRIP13, TROAP, TRPA1, TRPC1, TRPC3, TRPM2, TRPS1, TSC22D1, TSC22D3, TSHZ1, TSHZ2, TSHZ3, TSLP, TSPAN11, TSPAN18, TSPAN2, TSPAN4, TSPAN7, TSPAN8, TSPYL2, TSPYL5, TSTD1, TTC28, TTK, TTLL7, TTYH3, TUB, TUBA1A, TUBB6, TUBG1, TWIST1, TWIST2, TXNIP, TXNRD1, TYMP, TYMS, UBALD2, UBE2C, UBE2S, UBE2T, UBXN11, UCN2, UGCG, UGT1A8, UHRF1, ULBP2, ULBP3, UNC13D, UNC5C, UNC93B1, UNG, UQCC3, USP12, USP18, USP2, USP43, UST, UTRN, VAMP2, VAMP8, VASN, VAV3, VCAM1, VCL, VEGFD, VGLL1, VHL, VIM, VIPR2, VIT, VPREB3, VSIG1, VSIG4, VSIR, VSTM2A, VSTM4, VWA5A, VWF, WDHD1, WDR4, WDR54, WDR62, WDR72, WDR90, WEE1, WFDC1, WIF1, WIPF1, WLS, WNT2B, WNT3, WNT5B, WNT7A, WNT9A, WWC1, WWTR1, XPNPEP2, XRCC2, XRCC3, YDJC, YIF1B, ZBED2, ZBTB16, ZBTB4, ZBTB47, ZC3H12C, ZCCHC24, ZDHHC11B, ZDHHC12, ZDHHC2, ZEB1, ZEB2, ZFHX4, ZFP36, ZFP36L1, ZFPM2, ZHX3, ZIC2, ZMAT1, ZMYND19, ZNF106, ZNF114, ZNF154, ZNF25, ZNF296, ZNF331, ZNF468, ZNF488, ZNF516, ZNF521, ZNF692, ZNF738, ZNF853, ZNF92, ZSCAN16, ZSCAN18, ZWILCH, ZWINT
Column: 41598_2024_68844_MOESM4_ESM.xlsx-Sheet1-Unnamed_0

Paper: PMC11306778 (part 1 of 2)
